Paper: PMC7838500
Source: Rummagene, which extracts columns of genes from supplementary tables. Genes are given as human symbols even where the study used another organism, and not in the table's order.

Column: fnins-14-625348.nxml--Gene
Caption: themselves or have an effect on the glycosylation of other proteins (Figure 5 and **Table 2**)  Glycosylation in Alzheimer’s diseaseAPPBACE1TauNicastrinPSEN1APOETREM2
Genes (5): APOE APP BACE1 PSEN1 TREM2
